Paper: PMC9536645 (part 11 of 15)
Gene lists read by software from the paper's tables and supplementary files (Rummagene). Names were converted to human gene symbols, whatever the organism studied; row order is not kept.

Column: ppat.1010867.s011.xlsx-S1_File_sheet_P-HUGO_ID
Genes (2305): AAGAB, AARS1, AASS, ABCA2, ABCA3, ABCA8, ABCE1, ABCF1, ABCF2, ABCG2, ABHD10, ABHD3, ABI1, ABI2, ABI3BP, ABRACL, ABRAXAS1, ACACB, ACADL, ACAP2, ACE, ACKR1, ACLY, ACP1, ACSL1, ACSL4, ACSM6, ACTB, ACTG1, ACTL6A, ACTN1, ACTN2, ACTR10, ACTR2, ACTR3, ACVR1, ACVR1B, ADAM10, ADAM12, ADAM9, ADAMTS17, ADAMTS2, ADAMTS5, ADAMTS9, ADAMTSL3, ADCY4, ADCY9, ADGRD1, ADGRE2, ADGRG1, ADGRG6, ADGRL4, ADGRV1, ADIPOR2, ADIRF, ADM, ADRA1A, ADRA2A, ADRB2, ADSS2, AFG2B, AFTPH, AGBL1, AGER, AGFG1, AGPAT4, AGPAT5, AHCTF1, AHCYL2, AHNAK, AIDA, AIRIM, AK3, AK4, AK6, AKAP13, AKAP7, AKAP9, AKR1C1, AKR1C2, ALDH18A1, ALDH1A3, ALDH1B1, ALDH1L2, ALDH2, ALDH3A2, ALDH5A1, ALDOA, ALG10B, ALG3, ALOX5AP, ALPK3, ALS2CL, AMOTL1, AMOTL2, ANK3, ANKRD10, ANKRD13C, ANKRD13D, ANKRD29, ANKRD36B, ANKRD36C, ANKRD44, ANKS1A, ANKS1B, ANLN, ANO1, ANO10, ANOS1, ANPEP, ANXA3, ANXA5, AOC3, AP1B1, AP1G2, AP3B1, AP3M2, AP4E1, APBB1IP, API5, APLP2, APOB, APOD, APOE, AQP4, AQP9, ARAP2, ARCN1, ARF1, ARF4, ARF6, ARFIP1, ARHGAP21, ARHGAP29, ARHGAP35, ARHGAP44, ARHGAP6, ARHGEF26, ARHGEF3, ARHGEF38, ARHGEF6, ARHGEF9, ARID3A, ARL1, ARL4C, ARL6IP6, ARLN, ARMCX3, ARMCX4, ARPC2, ARRB1, ARVCF, ASAP1, ASCC3, ASDURF, ASPH, ASPM, ATE1, ATF7IP2, ATG3, ATIC, ATL3, ATOH8, ATP11A, ATP11C, ATP13A3, ATP13A4, ATP2B1, ATP5F1A, ATP5F1C, ATP5MC3, ATP5MF, ATP5MK, ATP5PB, ATP5PD, ATP5PF, ATP6AP1, ATP6V1A, ATP6V1B2, ATP6V1F, ATP6V1H, ATP8A1, ATR, ATXN3, ATXN7L3B, AZIN1, B3GALNT1, BABAM1, BACE2, BACH1, BAG3, BAG4, BAIAP2, BASP1, BAZ1A, BAZ2B, BCAS3, BCAT1, BCL10, BCL2A1, BCL6, BCOR, BEND6, BET1, BFAR, BICD1, BICRAL, BID, BLOC1S2, BLOC1S6, BMAL2, BMF, BMP1, BMP2, BMP4, BMP5, BNIP3, BNIP3L, BOD1, BOLA3, BPNT2, BRCA1, BRIP1, BTBD19, BTBD8, BTD, BTF3, BTG2, BTLA, BTN3A1, BUB1, BZW1, C11orf24, C13orf46, C14orf132, C19orf44, C19orf53, C1QTNF7, C1R, C1RL, C1S, C1orf116, C1orf198, C1orf21, C2orf69, C4B, C4BPA, C5, C7, C8orf34, C9orf72, CA1, CA12, CA5B, CAB39, CAB39L, CACHD1, CACNA1D, CACNA2D2, CADM1, CALD1, CALM1, CALR, CALU, CAMK2N1, CAMLG, CANX, CAP1, CAPN3, CAPZA1, CAPZA2, CAPZB, CARMIL1, CARNMT1, CARS1, CASP3, CASP7, CASS4, CASZ1, CAT, CAV1, CAV2, CAVIN2, CBX3, CBX7, CCBE1, CCDC134, CCDC14, CCDC141, CCDC18, CCDC59, CCDC68, CCDC71L, CCDC73, CCDC80, CCDC88A, CCDC9B, CCL21, CCN2, CCN4, CCNA2, CCNG1, CCPG1, CCT2, CCT3, CCT4, CCT5, CCT6A, CCT8, CCZ1B, CD163, CD164, CD2, CD24, CD248, CD274, CD276, CD37, CD47, CD59, CD63, CD74, CD83, CD9, CDC27, CDC42BPB, CDC42EP3, CDC42SE1, CDC50A, CDH13, CDH19, CDK1, CDK2AP1, CDK4, CDR2, CDV3, CEACAM5, CEBPB, CEBPG, CEBPZ, CELF1, CEMIP, CENPC, CENPE, CENPF, CENPL, CEP170, CEP20, CEP97, CERS5, CERS6, CFD, CFH, CFL1, CFLAR, CGAS, CGGBP1, CGNL1, CHAC2, CHCHD2, CHCHD3, CHD6, CHEK1, CHI3L1, CHKB, CHL1, CHM, CHMP1A, CHMP1B, CHMP2B, CHORDC1, CHRM3, CHST15, CHSY1, CIAO2A, CIITA, CILK1, CILP, CISD1, CITED2, CKAP2, CKAP4, CKAP5, CLCA2, CLCC1, CLDN1, CLDN12, CLDN18, CLDN22, CLDND1, CLEC19A, CLEC2B, CLEC5A, CLIC4, CLIC5, CLINT1, CLIP1, CLK1, CLMP, CLNS1A, CLPB, CLTC, CMAS, CMPK1, CMTM6, CNEP1R1, CNIH1, CNN3, CNOT2, COA6, COBL, COL10A1, COL15A1, COL1A1, COL1A2, COL3A1, COL4A1, COL4A3, COL5A1, COL5A2, COL6A1, COL6A2, COL6A3, COL6A5, COL6A6, COLEC10, COLGALT1, COMMD8, COPB1, COPB2, COPS2, COPS5, COPS8, CORO1C, CORO2B, COTL1, COX17, COX18, COX4I1, COX5A, COX6C, COX7A2, COX7B, COX7C, COXFA4, CPA3, CPAMD8, CPB2, CPD, CPED1, CPSF2, CR1, CREG1, CRISPLD2, CRK, CRLS1, CRNKL1, CRTAC1, CRYBG1, CSDE1, CSE1L, CSGALNACT2, CSNK1A1, CSNK1G3, CSRP1, CTBS, CTHRC1, CTNND1, CTSA, CTSB, CTSC, CTSE, CTSL, CWC15, CX3CR1, CXCL1, CXCL12, CXCL14, CXCL5, CXCL8, CXCL9, CXCR2, CXXC4, CYB5D2, CYB5R2, CYCS, CYFIP2, CYLD, CYP1B1, CYP2B6, CYP3A5, CYP4F3, CYP7B1, CYRIB, CYTIP, DAB2IP, DAP3, DAPK1, DAPK2, DARS1, DCC, DCDC2, DCDC2B, DCK, DCLK1, DCP2, DDX17, DDX21, DDX52, DDX60L, DEGS1, DEK, DENND11, DENND2A, DENND2B, DENND4A, DENND5A, DGKA, DGUOK, DHRS12, DHRS9, DHX29, DIMT1, DIO2, DIPK1A, DIPK1B, DKC1, DLAT, DLGAP1, DMAP1, DNAAF9, DNAJA2, DNAJA3, DNAJB11, DNAJB6, DNAJB9, DNAJC10, DNAJC18, DNAJC25, DNAJC3, DNAJC8, DNALI1, DNTTIP2, DOCK6, DOK6, DPP6, DPYSL2, DPYSL3, DRAM2, DSE, DSG2, DST, DUSP16, DUSP4, DUSP7, DYNC2H1, DYNLL1, E2F3, EAF2, ECE1, ECHDC2, ECT2, EDEM3, EEA1, EEF1A1, EEF1AKMT3, EEF1B2, EEF1G, EEF2, EFCC1, EGFR, EGLN3, EGR1, EGR2, EHBP1, EI24, EIF1B, EIF2S1, EIF2S2, EIF2S3, EIF3A, EIF3CL, EIF3E, EIF3H, EIF3J, EIF3M, EIF4A1, EIF4A2, EIF4E, EIF4G1, EIF5A, ELK4, ELL2, ELOC, ELOVL5, ELOVL6, EMB, EMC4, EMILIN1, EML1, EMP2, ENAH, ENO1, ENTPD1, ENTPD7, ENTREP1, EPB41L2, EPB41L5, EPS8, EPS8L2, ERBB2, ERBB3, ERBIN, ERCC6, ERH, ERICH4, ERO1A, ERV3-1, ERVFRD-1, ERVW-1, ESCO2, ESF1, ESYT3, ETV1, ETV5, EVC, EVI2A, EVL, EVPL, EXOC1, EXOC7, EXOC8, EXPH5, EYA4, EZH2, F8, FADS1, FAHD1, FAHD2A, FAM111B, FAM114A1, FAM114A2, FAM117A, FAM120B, FAM13A, FAM13B, FAM161B, FAM167A, FAM169A, FAM171B, FAM184A, FAM20C, FAM234B, FAM32A, FAM47E, FAM53B, FAM91A1, FANCC, FAP, FAR1, FARP1, FASN, FAT3, FAXDC2, FBLIM1, FBN1, FBXO22, FBXO25, FBXO32, FBXO45, FCAR, FCER1A, FCF1, FCHSD1, FCMR, FDPS, FERMT1, FGF7, FGFR1OP2, FH, FHL1, FIBIN, FILIP1, FKBP10, FKBP14, FKBP1A, FLRT3, FLT1, FLT4, FMO2, FMO5, FNDC3A, FNDC3B, FNIP1, FNIP2, FOLR1, FOS, FOSB, FOXA2, FOXQ1, FPR1, FPR2, FRAS1, FREM2, FRMD3, FRMD4B, FRMD6, FRMD8, FRY, FSAF1, FSCN1, FSTL1, FTH1, FTL, FUBP3, FUCA2, FYB1, FYTTD1, FZD1, FZD5, FZD8, G0S2, G3BP1, GABPB2, GABRE, GADD45A, GADD45GIP1, GALNT13, GALNT15, GALNT5, GALNT7, GANC, GAPDH, GAR1, GARS1, GART, GASK1B, GATA6, GBE1, GBP2, GCA, GCH1, GCLC, GCLM, GCNT1, GCSAML, GCSH, GDF10, GDF15, GDI2, GEM, GEMIN2, GEMIN6, GFM1, GFOD1, GFOD2, GFPT1, GGCT, GGNBP2, GGPS1, GHITM, GHR, GIGYF2, GIMAP6, GINM1, GJA1, GKN2, GLCCI1, GLDN, GLIPR1, GLO1, GLRX3, GLUL, GMDS, GMFB, GMNN, GNA13, GNAI2, GNAS, GNG10, GNG12, GNL1, GNL2, GNL3, GNPNAT1, GNPTAB, GNS, GOLGA4, GOLGA8A, GOLGA8O, GOLPH3, GOLT1B, GON4L, GPATCH4, GPC6, GPCPD1, GPD1L, GPI, GPM6A, GPM6B, GPR160, GPR161, GPR4, GPRASP1, GPRC5A, GPRC5B, GPX8, GREM1, GRIA1, GSE1, GSR, GSTM5, GSTO1, GTF2A1, GTF2H2, GTF2H3, GTPBP4, GYG1, H1-0, H1-2, H2AC16, H2AC18, H2AC6, H2AZ1, H2BC18, H2BC21, H2BC4, H2BC8, H3-3A, HACD2, HACD4, HADHA, HADHB, HARS1, HAT1, HAUS6, HBA1, HBB, HCLS1, HDAC2, HDAC4, HDGF, HDLBP, HECA, HECTD4, HEG1, HELLS, HEMK1, HERC4, HERC6, HEXB, HHIP, HID1, HIF1A, HIF3A, HIGD1A, HIGD2A, HINT1, HIPK3, HLA-DMA, HLA-DRA, HLA-DRB1, HLF, HM13, HMGA1, HMGA2, HMGB1, HMGB2, HMGN1, HMGN4, HMOX1, HNF1B, HNRNPA1, HNRNPA1L3, HNRNPAB, HNRNPD, HNRNPDL, HNRNPF, HNRNPH2, HNRNPK, HNRNPR, HOMER1, HPF1, HPGD, HPGDS, HPRT1, HS3ST3A1, HS3ST3B1, HSD17B10, HSD17B6, HSD17B7, HSP90AA1, HSP90AB1, HSP90B1, HSPA1A, HSPA1B, HSPA4, HSPA5, HSPA8, HSPA9, HSPB1, HSPD1, HSPE1, HSPH1, HTR2A, HTRA1, HYAL1, HYCC1, HYI, IARS1, IBA57, ICA1L, ICMT, IDE, IDH1, IDO1, IFI16, IFITM1, IFITM2, IFITM3, IFNGR2, IFT140, IFT70A, IGF1, IGF2, IGF2R, IGFBP4, IGFBP5, IGIP, IGSF10, IGSF6, IHO1, IKBIP, IL17D, IL18R1, IL18RAP, IL1R1, IL1R2, IL1RAP, IL2RA, IL2RB, IL33R, IL5, ILF2, IMMT, IMPA1, INMT, INPP5E, INSIG1, INTS10, INTS13, INTS6, INVS, IPMK, IPO5, IPO7, IQCB1, IQCN, IQGAP1, IRAK2, IRAK3, ITFG2, ITGA2, ITGAM, ITGAV, ITGB1, ITGB1BP1, ITGB8, ITIH5, ITPR1, JAK1, JAK3, JMJD1C, JPH1, JUN, JUNB, JUP, KANK2, KANSL1L, KANTR, KARS1, KAT2B, KAT6B, KAT7, KATNBL1, KAZN, KBTBD11, KCNB1, KCNC3, KCNC4, KCND3, KCNE4, KCNJ1, KCNJ13, KCNS3, KCTD16, KCTD20, KCTD9, KDELR1, KDELR2, KDELR3, KDM2B, KHDRBS1, KHDRBS2, KHSRP, KIAA0040, KIAA0319L, KIAA0408, KIAA1328, KIAA1549, KIAA1614, KIF11, KIF13A, KIF18A, KIF20B, KIF23, KIF26B, KIT, KLF13, KLF4, KLF6, KLF7, KLHL2, KLHL28, KLHL8, KLK11, KMT2A, KPNA2, KPNA3, KPNB1, KRABD5, KRAS, KRT10, KTN1, L1TD1, L3MBTL1, LACC1, LACTB2, LAMA2, LAMA3, LAMA4, LAMC1, LAMP2, LAPTM4B, LAPTM5, LARGE1, LARP1, LARP1B, LARS1, LASP1NB, LBR, LCP1, LDHA, LDHB, LDLRAD2, LEPROT, LETM2, LGALSL, LGR5, LHFPL5, LIFR, LILRB3, LIMCH1, LIMD1, LIN7C, LIPG, LITAF, LMAN1, LMAN2L, LMBRD1, LMCD1, LMF1, LMNB1, LMO7, LMTK1, LMTK2, LNX2, LOX, LPAR1, LPGAT1, LPP, LRBA, LRCH3, LRIG1, LRIG2, LRMDA, LRP12, LRP2BP, LRP4, LRP5, LRP8, LRPPRC, LRRC59, LRRK2, LRRN3, LRRN4, LRRTM4, LSAMP, LSM11, LSM12, LSM5, LTAP1, LTBP4, LUM, LUZP2, LYAR, LYN, LYPLA1, LYPLA2, MACF1, MACROH2A1, MAF, MAGED1, MAGI2, MAGI3, MAL, MALSU1, MAN1C1, MANEA, MAOB, MAP1B, MAP1LC3B, MAP1LC3B2, MAP2K3, MAP4K2, MAP4K4, MAPK14, MAPK6, MARCHF3, MARCHF8, MARCKS, MARCKSL1, MASP1, MAT2B, MATR3, MBD4, MBIP, MCM4, MCMBP, MCTP1, MCTP2, MCUB, MDC1, MDH1, ME1, ME2, MED25, MEDAG, MEGF6, MEIS3, MEMO1, MERTK, MESD, METTL9, MFAP3, MFAP4, MFSD6, MGAM, MGAM2, MGAT4B, MGAT4C, MGST1, MICAL3, MIDEAS, MIF, MILR1, MINPP1, MITD1, MKI67, MLANA, MLLT11, MLYCD, MMADHC, MMD, MME, MMP14, MMP2, MMP28, MMP7, MOB1A, MORF4L1, MORF4L2, MOSPD1, MPC2, MPHOSPH9, MPL, MPP1, MPRIP, MPZL1, MRPL18, MRPL3, MRPL32, MRPL34, MRPL36, MRPL40, MRPL42, MRPL48, MRPL57, MRPS16, MRPS27, MRPS33, MRPS35, MS4A1, MS4A2, MSANTD3, MSI2, MSL1, MT-ATP6, MT-ATP8, MT-CO3, MT-ND3, MT-ND4, MT-ND4L, MT-ND5, MT1E, MT1X, MT2A, MTCL2, MTDH, MTHFD2, MTLN, MTMR6, MTPAP, MTPN, MTURN, MXD1, MYCBP, MYH10, MYH14, MYL12A, MYO10, MYO15B, MYO1C, MYO5C, MYO9A, MYRF, MYRIP, MYZAP, MZT1, N4BP1, N4BP2, NAA20, NAA25, NAA50, NACA, NACA2, NAE1, NAGA, NAMPT, NAP1L1, NAPSA, NARS1, NATD1, NBEA, NBEAL1, NBPF12, NCALD, NCAPG, NCF2, NCKAP1, NCKAP5, NCOA1, NCOA2, NDFIP2, NDNF, NDRG2, NDST1, NDUFA12, NDUFA8, NDUFAF2, NDUFAF4, NDUFB4, NDUFC2, NDUFS5, NDUFV2, NEDD1, NEDD4L, NEDD9, NEIL3, NEK7, NEMP2, NFASC, NFATC3, NHSL1, NHSL2, NID1, NID2, NIFK, NIP7, NIPA2, NKD1, NKG7, NLGN2, NLRC3, NLRP1, NME2, NOL8, NONO, NOP10, NOP14, NPAS2, NPEPPS, NPIPB11, NPIPB13, NPM1, NPNT, NQO1, NRAS, NRBP2, NRCAM, NRDC, NRK, NSF, NT5DC2, NTM, NTN1, NTN4, NTNG1, NTPCR, NUCLEOLIN, NUDT21, NUFIP2, NUP42, NUP50, NUP58, NUP62, NUPR1, NUSAP1, OAT, OAZ1, OAZ2, OCIAD1, OCLN, ODF2L, OGFRL1, OGG1, OLA1, OLFML2A, OPA1, OPHN1, OR5P2, OSBPL8, OSMR, OST4, OSTF1, OSTM1, OTUD1, OTUD6B, OTULINL, OXA1L, P3H2, P4HA1, P4HB, PABIR2, PABPC1, PABPC3, PABPN1, PAFAH1B2, PAICS, PAIP1, PAK2, PALS1, PAM, PAPOLA, PAPPA, PARD3B, PARD6G, PARK7, PATJ, PATL1, PATZ1, PBOV1, PCBD2, PCBP1, PCBP2, PCDH15, PCDHA10, PCDHA9, PCDHGA4, PCDHGA5, PCDHGA7, PCGF6, PCNA, PCNP, PCNT, PCNX1, PCSK1, PCSK5, PCYOX1, PDCD10, PDCD5, PDCD6, PDE1C, PDE5A, PDGFRA, PDIA3, PDIA4, PDIA6, PDK1, PDLIM1, PDLIM3, PDLIM5, PDLIM7, PDP2, PDPN, PDS5A, PDSS1, PDZD2, PEAK1, PER2, PER3, PFDN2, PFDN4, PFN1, PGAM1, PGAP4, PGCKA1, PGD, PGM2, PGRMC1, PHACTR2, PHB1, PHC2, PHF20L1, PHTF2, PHYKPL, PI15, PICALM, PIGA, PIGX, PIK3R3, PILRB, PIM1, PIP5K1B, PITHD1, PITPNB, PITRM1, PJA2, PKM, PKNOX2, PLA2G2A, PLA2G4F, PLAGL2, PLAU, PLAUR, PLBD2, PLCE1, PLCL1, PLEK, PLEKHA5, PLEKHB2, PLEKHG4B, PLEKHH2, PLEKHM3, PLGLB1, PLIN2, PLLP, PLOD2, PLP2, PLPP5, PLSCR1, PLTP, PM20D2, PNO1, PNPLA8, PNRC2, PODXL, POGZ, POLDIP2, POLE2, POLR2H, POLR2K, POLR2M, POMP, PON2, POR, POSTN, PPA1, PPA2, PPAT, PPHLN1, PPIB, PPIF, PPIG, PPIL1, PPL, PPM1K, PPM1L, PPP1CB, PPP1CC, PPP1R12B, PPP1R13B, PPP1R18, PPP1R2, PPP2CA, PPP3CA, PPP3R1, PPP4R2, PPP4R3B, PRDM11, PRDM2, PRDM6, PRDX1, PRDX3, PRDX6, PREX2, PRICKLE2, PRKAB1, PRKAR1A, PRKG2, PRKN, PRMT2, PRMT9, PRNP, PROSER2, PRPS2, PRR11, PRR13, PRR16, PRRC1, PRRX1, PRX, PRXL2C, PSMA1, PSMA2, PSMA4, PSMA6, PSMA7, PSMB2, PSMB3, PSMC6, PSMD1, PSMD14, PSMD2, PSMD8, PSMG2, PSTPIP2, PTAR1, PTBP3, PTCH1, PTEN, PTGDS, PTGES3, PTGFRN, PTMA, PTN, PTP4A2, PTPN13, PTPN21, PTPN4, PTPRB, PTPRC, PTPRM, PTPRQ, PTPRS, PTPRZ1, PTX3, PUM1, PUS7, PUS7L, PXDN, QPCT, QSER1, R3HDM1, RAB10, RAB11FIP1, RAB13, RAB18, RAB1A, RAB31, RAB37, RAB5A, RAB5C, RAB7A, RAB8B, RABGAP1L, RABGGTB, RAC1, RACK1, RAD23B, RAD51AP1, RAD52, RAD9B, RAI14, RALGAPA1, RALGPS1, RALGPS2, RAN, RANBP3L, RAP1B, RAP2B, RAP2C, RARB, RARRES1, RASA2, RASA3, RASGRF1, RB1, RBBP5, RBBP7, RBBP8, RBIS, RBL1, RBMS2, RBMS3, RBPJ, RCC2, RCN1, RECQL, REEP3, RELL1, RETREG3, RFK, RFTN1, RFX2, RGL3, RGS10, RGS13, RGS18, RGS7BP, RGS9, RHEB, RHOBTB3, RHOG, RHOQ, RIDA, RIMKLA, RIMOC1, RIOK3, RIPK1, RIPOR2, RIT1, RMND1, RNF11, RNF128, RNF13, RNF149, RNF170, RNF6, RNF7, RNGTT, ROBO2, ROBO4, ROMO1, ROR2, RORA, RORB, ROS1, RPAIN, RPAP3, RPGR, RPIA, RPL10, RPL10A, RPL12, RPL13, RPL13A, RPL14, RPL15, RPL17, RPL18, RPL18A, RPL19, RPL21, RPL22, RPL23, RPL23A, RPL24, RPL26, RPL27, RPL27A, RPL28, RPL29, RPL31, RPL32, RPL34, RPL36, RPL36A, RPL37, RPL37A, RPL38, RPL39, RPL4, RPL5, RPL6, RPL7, RPL7A, RPL7L1, RPL8, RPL9, RPLP0, RPLP1, RPLP2, RPN1, RPN2, RPRD2, RPS11, RPS12, RPS14, RPS15, RPS15A, RPS16, RPS17, RPS18, RPS19, RPS2, RPS20, RPS23, RPS24, RPS25, RPS26, RPS27A, RPS27L, RPS29, RPS3, RPS6, RPS7, RPS8, RPSA, RRAGC, RRBP1, RRM2, RSL1D1, RSL24D1, RSPO1, RSRC2, RTKN2, RTN4, RUFY1, RUNX1, RWDD1, RYR2, S100A11, S100A8, S100A9, S1PR1, S1PR3, SAA1, SAMD12, SAMD5, SAMD8, SAMSN1, SAP30, SARAF, SAT1, SATB2, SBSPON, SC5D, SCAI, SCAPER, SCARB2, SCEL, SCLT1, SCN4B, SCN7A, SCNN1B, SCOC, SCPEP1, SCRG1, SCUBE1, SCUBE2, SCUBE3, SDAD1, SDCBP, SEC11A, SEC22B, SEC23A, SEC24A, SEC24D, SEC31A, SEC61B, SEC61G, SEC63, SEH1L, SELENOI, SELENOT, SELL, SEMA3A, SEMA3B, SEMA3E, SEMA5A, SEMA6A, SEMA6D, SEPTIN2, SERAC1, SERBP1, SERP1, SERPINB3, SERPINB6, SERPINE1, SERPINE2, SERPINF1, SERPINH1, SERTM1, SET, SF3A3, SF3B6, SFRP1, SFTA2, SFTPA1, SFTPA2, SFTPC, SFTPD, SGCG, SGTB, SH3BGRL3, SH3GLB1, SHANK2, SHC1, SHLD3, SHMT1, SHOC1, SHROOM3, SIAH2, SIGLEC10, SIGLEC6, SIKE1, SIPA1L3, SIX4, SKI, SKIC3, SLAMF6, SLBP, SLC11A1, SLC14A1, SLC16A1, SLC16A10, SLC16A12, SLC16A6, SLC16A7, SLC18A2, SLC19A3, SLC1A1, SLC20A1, SLC22A5, SLC24A1, SLC24A3, SLC25A24, SLC25A3, SLC25A32, SLC25A37, SLC25A46, SLC25A5, SLC2A1, SLC2A3, SLC30A1, SLC30A7, SLC33A1, SLC35E2B, SLC35F2, SLC35F5, SLC36A4, SLC38A6, SLC39A1, SLC39A14, SLC39A6, SLC39A8, SLC3A2, SLC4A7, SLC5A3, SLC5A9, SLC6A4, SLC7A1, SLC7A11, SLC7A2, SLC9B2, SLCO1A2, SLIT2, SLIT3, SLITRK6, SLMAP, SMAD1, SMAP2, SMC4, SMCHD1, SMIM10L1, SMIM30, SMS, SNAI2, SNAPC1, SNRPA1, SNTB2, SNX1, SNX16, SNX18, SNX25, SNX27, SNX30, SNX6, SNX9, SOAT1, SOCS4, SOD2, SOSTDC1, SPAAR, SPARC, SPARCL1, SPART, SPAST, SPATA6, SPCS2, SPCS3, SPECC1L, SPN, SPOCK1, SPOCK2, SPON1, SPP1, SPRING1, SPTAN1, SPTBN1, SPTLC1, SPTLC3, SPTSSA, SPX, SQLE, SQSTM1, SRF, SRFBP1, SRGN, SRP19, SRP54, SRP72, SRP9, SRPK1, SRPRB, SRPX, SRRM2, SRSF9, SRXN1, SS18, SSB, SSBP2, SSR1, SSR3, ST6GALNAC3, ST8SIA1, STAG2, STARD3NL, STARD9, STAU1, STC2, STEAP1, STEAP2, STIL, STIP1, STK11, STK26, STK38L, STOM, STRAP, STRN3, STX11, STXBP3, STXBP4, STXBP6, STYX, SULF1, SULF2, SULT1B1, SULT1C2, SULT1C4, SUPV3L1, SURF4, SUSD2, SUZ12, SVIP, SYAP1, SYCP3, SYDE2, SYN1, SYNE1, SYNJ1, SYNJ2, SYNPO, SYPL1, SYT2, TACC1, TAF15, TAF1D, TAF2, TAF9, TAGLN, TAL1, TALDO1, TANC2, TANK, TAOK1, TARS1, TBC1D1, TBC1D10B, TBC1D13, TBC1D2B, TBC1D31, TBCA, TBK1, TBL1XR1, TBX2, TBX4, TCEA1, TCEAL1, TCEAL3, TCEAL9, TCERG1, TCF21, TCF3, TCP1, TCP11L2, TDP2, TDRP, TENM1, TENM3, TET1, TFG, TFPI, TGFB2, TGFBI, TGFBR1, THBS1, THBS2, THSD1, THY1, TIAL1, TIGAR, TIMM17A, TIMM21, TIMM23, TIMM8B, TIMM9, TIMP1, TIMP3, TIPRL, TJP1, TK2, TLR1, TLR2, TLR4, TLR6, TM4SF1, TM9SF3, TMA16, TMA7, TMED2, TMED3, TMED5, TMED7, TMEFF2, TMEM108, TMEM123, TMEM130, TMEM144, TMEM167A, TMEM167B, TMEM176B, TMEM178A, TMEM184C, TMEM243, TMEM263, TMEM33, TMEM38B, TMEM45A, TMEM50A, TMEM65, TMEM68, TMEM74B, TMEM87B, TMF1, TMPO, TMSB10, TMTC3, TMX1, TMX3, TNC, TNFAIP6, TNFAIP8, TNFRSF11B, TNFRSF14, TNFRSF21, TNFSF13, TNFSF15, TNIK, TNPO1, TNR, TNRC6A, TNS1, TNS2, TNS3, TNXB, TOM1L2, TOMM22, TOP1, TOP2A, TP53, TPBG, TPCN1, TPGS2, TPI1, TPM4, TPP1, TPPP, TPSAB1, TPSB2, TPT1, TRAK1, TRAM1, TRAM2, TRANK1, TRAPPC11, TRAPPC2, TRAPPC6B, TRIM17, TRIM56, TRIM58, TRIM66, TRMT61B, TRPC6, TRPS1, TRRAP, TSC1, TSEN15, TSHZ2, TSLIG3A, TSR1, TTC7A, TTC9C, TTLL7, TUB, TUBB, TUBE1, TUT7, TWF1, TWSG1, TXN, TXNDC11, TXNDC12, TXNDC15, TXNRD1, UACA, UAP1, UBA2, UBA3, UBA52, UBA6, UBA7, UBC, UBE2A, UBE2B, UBE2D1, UBE2E1, UBE2G1, UBE2G2, UBE2H, UBE2V1, UBE2V2, UBE2W, UBE2Z, UBE3C, UBFD1, UBL3, UBLCP1, UBQLN1, UBXN4, UBXN7, UCHL3, UCHL5, UCK2, UFM1, UGCG, UGDH, UGP2, UNC13B, UQCR10, UQCRB, UQCRC2, UQCRH, USO1, USP3, UTP20, UTP4, UTRN, VAMP2, VASP, VBP1, VCAN, VDAC1, VEGFD, VEPH1, VEZF1, VHL, VIM, VLDLR, VMA21, VMAC, VMP1, VNN2, VPS26A, VPS37A, VPS8, VRK2, VSIG10, VSNL1, VTA1, VWA5A, WASHC4, WASL, WDFY1, WDR1, WDR12, WDR26, WDR43, WDR75, WDR82, WFS1, WIF1, WTAP, WWC2, XAF1, XPA, XPO1, XPO6, XPOT, XPR1, XRCC2, XRCC5, XXYLT1, YARS1, YBX1, YES1, YIPF2, YIPF5, YOD1, YWHAB, YWHAE, YWHAG, YWHAZ, YY1, ZBED3, ZBED5, ZBTB11, ZBTB35, ZBTB4, ZC3H15, ZC3H6, ZCRB1, ZDHHC11, ZDHHC11B, ZDHHC20, ZDHHC23, ZFAND3, ZFAND4, ZFAND6, ZFHX3, ZFP36L1, ZFP91, ZFR, ZFYVE9, ZMAT1, ZMAT3, ZMIZ1, ZMPSTE24, ZMYM5, ZNF10, ZNF106, ZNF142, ZNF181, ZNF185, ZNF19, ZNF22, ZNF235, ZNF250, ZNF26, ZNF267, ZNF268, ZNF331, ZNF33B, ZNF347, ZNF396, ZNF43, ZNF471, ZNF528, ZNF540, ZNF544, ZNF548, ZNF571, ZNF586, ZNF596, ZNF655, ZNF66, ZNF662, ZNF665, ZNF682, ZNF69, ZNF700, ZNF704, ZNF706, ZNF708, ZNF710, ZNF737, ZNF808, ZNF91, ZNF93, ZNHIT6, ZSCAN32, ZSWIM5, ZWILCH
